Gene lists read by software from the paper's tables and supplementary files (Rummagene). Names were converted to human gene symbols, whatever the organism studied; row order is not kept.

Genes (10): RET, MLH1, FLT3, NRAS, CDKN2B, ERBB4, SMAD4, BRAF, JAK2, PDGFRB
Column: Table_1.docx-0-AKT1
Caption: molecular alterations were found among the 74 genes analyzed (gene list was shown in **Supplementary Table S1**)  Click here for additional data file

Genes (10): RICTOR, CTNNB1, GNA11, ESR1, PIK3CA, SMO, BRCA1, MPL, KDR, NRG1
Column: Table_1.docx-0-ALK
Caption: molecular alterations were found among the 74 genes analyzed (gene list was shown in **Supplementary Table S1**)  Click here for additional data file

Genes (10): ROS1, NTRK1, GNAQ, BRCA2, DDR2, TP53, EWSR1, PMS2, KIT, MSH2
Column: Table_1.docx-0-APC
Caption: molecular alterations were found among the 74 genes analyzed (gene list was shown in **Supplementary Table S1**)  Click here for additional data file

Genes (9): HRAS, EGFR, FBXW7, KRAS, SDHA, MSH6, NTRK2, TSC2, POLE
Column: Table_1.docx-0-AR
Caption: molecular alterations were found among the 74 genes analyzed (gene list was shown in **Supplementary Table S1**)  Click here for additional data file

Genes (8): FGFR1, NTRK3, CDK4, EPCAM, IDH1, SDHB, PTEN, MTOR
Column: Table_1.docx-0-ARAF
Caption: molecular alterations were found among the 74 genes analyzed (gene list was shown in **Supplementary Table S1**)  Click here for additional data file

Genes (7): FGFR2, CDK6, IDH2, MDM2, RAF1, NF1, SDHC
Column: Table_1.docx-0-ATM
Caption: molecular alterations were found among the 74 genes analyzed (gene list was shown in **Supplementary Table S1**)  Click here for additional data file

Genes (9): RB1, MET, PDGFRA, ERBB3, CDKN2A, JAK1, FGFR3, NOTCH1, SDHD
Column: Table_1.docx-0-BCL2L11_BIM
Caption: molecular alterations were found among the 74 genes analyzed (gene list was shown in **Supplementary Table S1**)  Click here for additional data file

Paper: PMC10111186
